Gene lists read by software from the paper's tables and supplementary files (Rummagene). Names were converted to human gene symbols, whatever the organism studied; row order is not kept.

Genes (113): CD53 CTSZ ARHGDIB IL33 SERPING1 LGALS3 VIM HEXB PLEKHB1 GSTP1 GLTP ABHD4 HLA-DRA TPP1 SRGN SREBF1 CHI3L1 CD74 NFE2L2 SLC15A3 IFI30 PRXL2A CD82 ANXA5 C1QA C1QC GNS TXNIP CSF1R LAPTM5 TGFBR2 CD68 EFEMP1 LY86 LAMP2 ANXA4 TLR2 CYBA AIF1 TMED10 MAOB PMP22 GPR137B TMEM63A WNK1 CTSS TYROBP RHOC TMT1A GRN PON2 ALDH6A1 PLAAT3 CSRP1 TSPO NOP53 CD302 CASP1 MGST1 ALDH2 LCP1 ITGB5 ASAH1 B2M C3 CD44 ZC3HAV1 S100A6 GFAP VAT1 LITAF NDRG1 EHD4 APOD ABCA1 SKAP2 ARL11 CLEC7A ITGB2 PTPRC ALOX5AP TREM2 CAPN2 EPHX1 CNN3 PLEK TMEM176A RNASE4 C1QB F3 CAPG PLD4 CRYAB MSN SGK1 CD37 MT2A SLC44A1 GPNMB ANKRD13A ERBIN TMEM176B ANXA3 FCER1G SUN2 C3AR1 RIN2 HSPB8 SLC14A1 VWF FAH FUCA1 FYB1
Column: aging-13-202648-s008.xlsx-TableS27-Table_S27_Gene_lists_at_the_intersections_of_the_tissue_specific_analyses
Caption: Tables 3–10, while intersections between the results from each analysis can be found in **Supplementary Table 27**

Genes (16): PLPP1 RPL3 SLC6A6 SERPING1 PBXIP1 LBP NINJ1 F2R FN1 TMED3 CP GPNMB S100A4 MAN1A1 VAT1 EFHD2
Column: aging-13-202648-s008.xlsx-TableS27-Unnamed_1
Caption: Tables 3–10, while intersections between the results from each analysis can be found in **Supplementary Table 27**

Genes (21): SKAP2 PRNP CHRNA1 CDKN1A MGST1 ZNF367 ZNF274 C3 RPS6KA5 EFEMP1 DERL1 VEGFD TGFBR3 CDC42EP3 ANP32B RPS27L GDA RRAGC RNF115 HNRNPM MT1E
Column: aging-13-202648-s008.xlsx-TableS27-Unnamed_2
Caption: Tables 3–10, while intersections between the results from each analysis can be found in **Supplementary Table 27**

Genes (6): PLPPR5 OPCML SOX4 PTPRO TTC9B SOX11
Column: aging-13-202648-s008.xlsx-TableS27-Unnamed_5
Caption: Tables 3–10, while intersections between the results from each analysis can be found in **Supplementary Table 27**

Genes (33): NDUFAF5 GOT2 UQCRH CA4 COX7B ATP5MC3 GET3 UCHL3 TFRC COL1A1 UQCRFS1 EPDR1 TMEM132A MAPKAP1 MKKS WDR12 SLC25A3 COL5A1 ELN ITM2A DLAT ATP5F1C COL15A1 CLYBL SUCLG1 FAM162A PGK1 STRADB MLF1 SPARC ENDOG RNF144A SLC25A11
Column: aging-13-202648-s008.xlsx-TableS27-Unnamed_7
Caption: Tables 3–10, while intersections between the results from each analysis can be found in **Supplementary Table 27**

Genes (1566): FOXO1 SORBS1 NUCLEOLIN AIF1 USP4 TREM2 MTCL2 EMP3 FGD2 SLC14A1 CAPG CSF2RB PRRX1 PHYHD1 STAT3 CTSC CYBB ADGRE5 DDB2 SLC25A24 PIP4K2A BCL2A1 TGFB3 JAK2 NABP1 FERMT3 RAMP2 ARHGAP22 RHBDF2 CD8A CBR3 OXSR1 FMNL2 NRROS FRMD4B BCAP31 GLMP CPNE3 CPEB4 AHNAK PLPP6 NKG7 SLC7A7 CLIC1 ARHGAP15 TADA2B NET1 FAM111A RIPK1 FCGR3B ACTR3 TVP23B CBLB NFIL3 EDIL3 ZNF410 RAB31 MRI1 PCDHB3 MMP12 ZFP36 TBC1D2B EIF5B TBC1D8 HK3 GLIPR2 C3orf70 C1R FAM107A FMO2 PLEKHB2 STOM SALL1 SVEP1 PILRA YAP1 DYNC1LI2 USE1 ETV3 SLC6A6 CRIM1 IL1R1 PDLIM1 IL13RA1 FKBP5 GAS6 MAOB HCLS1 KLF10 GCLM GPR65 ZHX2 EPS8 CHI3L1 CCN2 RRBP1 ADAMTS5 SMC5 CDC42EP3 LARS1 TNIP1 SERPINB8 ADI1 FLOT2 SMIM3 TST SFT2D2 SHISA5 HIP1R HK2 MGST1 KCNJ16 TPD52L1 ALDH5A1 BEX3 ICAM1 ZC3HAV1 GPR34 EPSTI1 TPRG1L PKP2 KLHL5 COL14A1 PHLDA3 IL18 TGM2 SYNGR2 RNF141 EPC1 CLSTN1 SCARB2 SDF2L1 GNAI2 F13A1 YBX3 KIAA1217 SMC1A MID1IP1 PLA1A VAV1 PTPRCAP OSBPL5 RBM10 RNASE4 NCKAP1L GPNMB IRF9 TSPO ZNFX1 ELF1 ID4 CKLF RASSF4 CDKN1C CAVIN2 ADIRF KARS1 KIF1C ST14 RPL18A RAB11FIP3 PROCR CDHR1 ADAR BOK GLG1 TC2N TMED10 MCL1 DSE EXTL3 EYA4 SPON1 ECH1 PADI2 MT1X TRAF3IP2 JAM2 SPP1 CYFIP2 ZNF232 TMEM35B APOD FXYD1 GPR183 SLC15A3 C1QA PSAP FHOD1 IL2RG CBS NPL PGD LDLRAD3 ZNF395 ITPRIP PPP1R18 UNC5B EGR1 RYK METRNL SDC2 ITGB5 ZFP36L1 CPQ APOL3 ANXA2 CD37 PDK4 PPP2R1B FGL2 LMNA ZFYVE21 CTTN IP6K3 SLAMF8 SH3PXD2A LPAR6 NNMT SH3BP1 LRRK1 CREG1 SESTD1 CD81 EHBP1L1 ALDH2 COPA CMTM6 AOX1 GLTP SLC1A5 TTC31 PLEC PENK BAZ1A RPS6KA5 FAH ANXA1 CD9 USP7 CD4 AK3 B4GALT5 CDC42EP4 PTPRC DHTKD1 SH2B2 PLXNB2 THEMIS2 ADGRE1 NUCB1 RAP1B MGP NIBAN2 SOCS3 TIMP1 EPB41 SPIRE1 STBD1 ITGB1 OSBPL9 EVI2B TMEM140 THRAP3 PIK3CG ACTR2 HSD3B7 CNDP2 NACC2 PARP14 SLPI USP32 TPD52L2 TNFRSF12A CDK5RAP3 CNTRL PHF20 SCARA3 CTNNAL1 SFRP2 MYO5A PROS1 TRPM2 CYTIP CTSV C4A ECHDC2 ETS2 ZBTB4 MYO1G SHFL PLD1 TMC6 FN1 PCSK6 CLIP1 PLA2G2A NINJ1 CPXM2 MMP23B VAMP8 PIR LRRC58 S100A1 LGMN ACLY C1QC CLEC7A NTN4 CERS2 FST PDLIM5 MANBA TULP4 PCDHGA8 CDC42BPB APOL2 SRGN CYLD TUT7 PLEKHB1 IGSF6 MYO1F DAPP1 DHX35 CX3CL1 BICD1 NUMA1 SDC4 SLC39A11 IFI30 STK26 NUPR1 MFGE8 SERPING1 DCN ACSL5 MAN2B2 DNASE2 PLAAT3 HNRNPM GCNT1 TMT1A SLC2A1 CPNE2 ADM RPS19 MYBPC2 APOBEC1 MTMR10 CIC SPARCL1 PDGFRA PTPN18 HSPB6 PTPN6 SEMA4B FLOT1 RPA1 SOX10 S1PR3 PTPN1 SREBF1 ASS1 ARRB2 ITGA5 BOC DSC2 CTNNA1 ITPR1 PRXL2A KLK6 PXDC1 ZNF274 PERP MYOM1 KLRD1 BHLHE41 TRIM44 FAT1 RPL13A CXCL14 BLVRA ECRG4 TBC1D10C JDP2 GM2A ARMCX5-GPRASP2 CYB5R2 UAP1L1 CAST MMRN1 PTCD1 GRN FAM217B WASF2 SOAT1 ARHGEF3 PLP2 SLF2 HNRNPA1 TAGLN NUBP2 DDIT4 NOP14 INPP5F MXRA8 MERTK COX7A2L ITGB8 DERL2 GZMK CTSB SLC46A3 ELF4 SLC48A1 FAM53B ACOX1 VSIG4 SLC25A45 PXDNL P2RY13 PNP GTF2F1 IRF8 EDN1 JCHAIN ATF3 SNX18 YWHAH SH3BGRL3 ITM2C VPS54 HVCN1 TNFSF13B S100B MAN2A1 RASGRP3 LCP1 GALC CDH19 TNFAIP3 HTRA1 BABAM2 CD63 ATF7IP SLC29A3 MAP3K6 SLC16A12 NFKBIZ WLS MYO1C BHLHE40 PLCE1 LUC7L3 OAF CDC14B FUS MECP2 CPM ANP32B SAMD9L SFRP1 SLC3A2 TLR2 TOB1 ITGA7 CP AFF1 CLCN6 JUN KCTD10 RNF145 ZYX RUFY1 FERMT2 SNCG SLFN5 RASEF MFAP5 GARRE1 EHD4 GPX3 NAPRT DERL1 IMPA2 FAM13A P3H4 ITPR3 FMO5 EPHX1 CXCL10 XDH SUSD2 C2 RAC2 PITPNM1 DDIT4L MAP7 MT1A NBPF11 CYGB CORO1A C1S DTX3L PLPP3 AP1G2 WWC3 NFE2L2 SLC43A2 NFKB1 DKK3 ARHGAP26 SLC41A2 ARSB SLC11A1 LMBRD1 WHAMM MAFK ADAP2 MAF ANKRD13A JAG1 ACAA2 CARHSP1 HCST LRRFIP1 RELN TYROBP PRSS23 TOR4A APEH PACSIN3 PON2 TGFBR3 IL6ST CALCRL GSTP1 SPG21 THBS4 EPB41L3 CCNG1 CHRDL1 MYL12A KIF13B SASH1 CD302 CTSZ NECAP2 TPR GNGT2 DHFR2 KLRC4-KLRK1 RHOJ TPP1 SEC16A CDKN1A PLOD2 MYOF ENG LY86 EFEMP2 ZNF367 H1-2 RABGAP1L AGT EZR CSRP1 SETX TNK2 LIX1L TAP1 NOTCH2 ACTN1 F11R HEPH LGI4 LYL1 S100A16 LMTK1 PER2 PLAC8 PPT1 PPFIBP1 KRT8 EFEMP1 SLC25A37 NOP53 CDH1 PLA2G4A FUCA1 HERPUD1 PLD3 SAMD9 ANKHD1 ARHGAP9 MYO7A PDE8A PIK3R1 HPGDS CC2D1B ACER2 SNX2 FAM20C ID3 CD53 ADAM10 CEP350 LDLRAP1 RBM3 HLA-DRA POLR2A TAGLN2 MATN2 USP11 RBM47 TNIP2 TRAM1 TRIM21 SELENOP CTSF UBE2L6 SELENON RENBP DOCK10 FAM174B PHC3 SKAP2 CAVIN1 NFRKB PRKAG2 LYVE1 APOE ISG15 CDK19 DAPK2 SYTL3 RPL3 F3 KIDINS220 NT5C PTGIR NAGLU TMEM204 DENND2B MICU2 PTP4A3 CALD1 ZNF782 TALDO1 LRMDA STXBP1 TUBB SPTLC2 PEX11A CTSO MYL12B PSD4 TSHZ1 RSAD2 WNK1 HES1 PLA2G2D CD14 ZC2HC1A F2R TK2 GREB1L C1orf198 MAP2K7 NIBAN1 EIF4B BACE2 CMBL ZSWIM8 UBE2C NUDT16 HSPA2 MYBPC1 TSPYL1 WDFY1 LEPROT B4GALNT1 FOXO4 CPD LRP10 AKAP19 WBP2 TNFRSF21 CSF3R CXCL16 ISCU AIFM2 TLR7 LAPTM5 HSDL2 VCAM1 AGMO ADCY7 IGFBP5 LITAF ARHGAP31 DHX33 PLD4 ANP32E TXNIP LGALS3BP ARRDC4 DEPTOR NPHP3 HIBADH SERPINE1 PTGER2 SMOX COLGALT1 PSTPIP2 HSD17B11 GALNT6 TRMT112 TUBGCP2 RBL2 BRAT1 SGK1 STEAP4 RASA3 ARAP2 TNFSF13 PRKCZ TIMP2 RHPN2 ARHGAP23 MAN1B1 S100A4 TNFRSF6B PTPN12 SPPL2A CNKSR1 CCDC122 CA2 HSPB1 TTC17 MACF1 SFXN3 SLAMF9 AXL ELL2 MT1G RPL4 CITED2 FKBP7 RANGAP1 MAP3K3 SYNM SNX5 KIZ PTTG1IP GPLD1 LSS RASSF5 MRC1 SUPT5H AATF VPS18 GLIS3 CBFB NOL3 TMEM37 PLCG2 HMOX1 TGFB2 SH3BGRL MTMR12 LOXL1 CCN1 CHRNA1 TLR4 GOLIM4 REV1 TNFRSF10B HERC6 NAAA FUCA2 TANC1 GXYLT1 GOLM1 PNISR ASPA PHLPP1 PLCD1 SPINT1 ENPP4 SLCO2B1 ITGAX KHNYN DNAJB2 ADGRL4 P4HB RAI14 QKI ADGRG2 TAB2 AKR1B1 G6PD ADD3 SLC66A3 ARHGAP1 FCER1G ADAM9 SWAP70 BNIP3L SNAP23 TLR8 AKAP8 PLIN3 SRXN1 FLRT2 MIDEAS PFKFB3 MAPK12 P2RX4 PLSCR4 PLIN4 STAG2 EFHD2 EDEM1 SAMD4A RBSN ECE1 LRCH3 ANXA5 HADHB VIM ENPP2 S100A9 ITGAL DYNC1H1 EEF1D PLAG1 ITPRID2 STX3 WIPF1 PBX3 IRF5 C5AR1 P2RY12 JADE2 TNFRSF1A TCEAL1 PML ALPK3 EHD3 FGR FXYD5 NAPSA DENND3 PLOD3 TGFB1 ARHGEF26 SASH3 SOX9 ITIH3 SLC35E1 NFATC1 HNRNPUL1 TCN2 RIOK3 C1QB SAA1 LTBP4 CYB5R3 LTBP3 LAT RO60 VAMP3 SAT1 BIN2 XPC DGLUCY SLC50A1 DPAGT1 GPR137B CAMK2N1 CYP20A1 SCIN FAM13B DCXR VEGFD RARRES1 SH3TC1 ATOSA PLVAP BGN USO1 VCL GATM P2RY14 GUSB SLC9A9 PRNP RPL34 OPLAH POGLUT3 LOXL4 RETSAT ANXA4 IGFBP2 PIM1 PKP4 RASD2 HNRNPC EML3 KIF21B ACOT9 LPL SPHK1 FILIP1L RFTN1 NFKBIA TENT5C HPS3 PTPN23 HMGB2 TRIM26 SMOC1 RTL10 CH25H TAPBP ADHFE1 CFH PPP2CA LATS2 APP LTBP2 CST7 GLUL IZUMO4 SSH3 KLHL13 CD44 RCN3 BLNK MAP3K11 APBB1IP PKD2 SLC4A4 LPP CNN3 LY6E PDGFD FGFRL1 TBL1X SH3GLB1 TMEM176A EMILIN2 MSN NCEH1 TRIB3 DONSON ELK3 EOGT FYB1 MIB1 TPPP3 MOB3A CD163 HCK FKBP9 TM6SF1 EPAS1 YPEL5 ZCCHC24 CD180 OASL GDA TMEM181 ABCC9 GCNT2 MT2A EEIG1 TUBB6 ETFRF1 CXCL9 PLCB3 ASXL1 RTN4 ABCG1 RGS18 PLD2 RASAL3 RHOQ MOB1A WDR73 SBNO2 IGF2R MBNL1 PCDHB14 DOCK5 LAMP1 PWWP3B TM4SF1 USP36 TMEM106A IMPACT GABARAPL1 STAT6 UPP1 OTULINL PER3 CNDP1 SART3 KDM3B MZT2B CTSS CEBPB PSD2 WAS PTPN14 NAP1L2 BNIP2 ABCA5 BPHL ACTR3B HNRNPLL ASNS FARP2 RBP1 HTATIP2 BBS2 CLIC4 WWTR1 RAP1GAP2 KHDRBS1 TMTC1 CASP8 RAB20 TMBIM6 CD82 GPATCH8 SLC44A2 HMGCS2 ZC3H13 PLA2G7 PRELP CCBE1 NR1D1 LGALS1 EGLN3 PLS1 ADAMTS1 COL18A1 HLCS ANXA7 TMEM47 ATOSB IFIH1 RHOU GCH1 GPX1 PLPP1 PDLIM3 IGF1R SPECC1 RPL7L1 CPT1A LAPTM4A PLEKHH1 FBLN5 DNAJC1 USP45 SYNPO2 FBXL5 REEP3 PHF1 ARL6IP5 ZNF462 TMEM119 PARP9 RETREG1 MAPK3 DRAM1 GRK6 CADPS2 TNFAIP8 PICALM FBH1 FTH1 ABHD4 CCND1 SLC25A13 PTGS1 NEK7 SLC12A2 MYLK SELENOM RICTOR GSDMD ALAS2 LPXN SRSF5 ACAP1 LDHD CRYAB UVSSA USP9X DHRS3 FGGY SDC1 PSAT1 MAP3K7CL DUSP6 LPIN1 CAMK2B TEP1 KLHL6 RGL3 GBP2 TNFAIP2 TP53INP1 TENT5A PDLIM4 CIRBP CRY2 FASLG CNPPD1 ABCA1 SRP14 PLPP2 SLC7A2 CYBA EVC CAT CA3 CASP1 LCN2 PAM AVPI1 ITGAV CEBPA NBPF12 CRELD2 QNG1 IL10RA MYH14 PRKCH SCPEP1 LGALS3 LRP1 SYK ANKRD44 JUNB MEDAG NCF1 TXLNB PSMB9 GEMIN4 GLIPR1 SLC8B1 GALNT15 ATP8B1 IER3 MYH9 SDCBP IFITM3 CRYL1 SRRT MACO1 S100A10 ARHGDIB SLC44A1 GALK2 STS IMPDH2 TPD52 ABI1 CNP LAT2 ARHGEF6 MMRN2 B4GALT4 STK10 TMEM63A MICALL2 GASK1B OSGIN1 CFLAR OSMR RBM22 PLSCR1 CLTA KCNK6 CTSH ADIPOR1 PBXIP1 LAPTM4B FLII EIF5A2 DPP7 HSPB8 UNC13C MBD2 AMPD3 RPS27L ZNF503 MBD6 HOOK1 DYNLT1 CREBRF SHKBP1 IL7R PRUNE2 CMTM3 RHOC VEZF1 ZBTB1 TM9SF2 ARAP1 DUSP16 MT1HL1 RORB MMP14 TDRD7 ANKRD28 DBP PIK3AP1 MT1H CHD8 RECK TNNT2 CCN5 WDR1 CXCR3 IFIT2 DARS1 TRAFD1 PTPN11 MDC1 MKNK2 SMAD3 GJA1 GEM NEK6 PARP12 MITF VOPP1 GCA SSPN TIMP3 SNX10 TGFBR2 SLC15A4 PPP2R1A RAVER1 DBNDD2 CASP2 PLIN2 MTF1 ST6GALNAC4 XPO6 SAMD4B BKGD UBD PPM1K CENATAC CD274 RNF144B SERINC3 ITM2B RELB EEF2 PNN VWF PELI2 SH3BP2 NT5C2 ARPC1B CFP TMED9 SLC30A7 EBLN2 SRRM2 BTG2 GBA1 CCL5 C1RL MYO9B TNFSF10 CSTB GRINA ABLIM1 MIER1 IGFBP3 LIMD1 BRK1 RPN2 DDOST PCBP2 LAMP2 SAFB ADGRG6 CCDC82 CYP27A1 ENAH STAT1 DDX42 ITGB2 GSDMB CLASRP STXBP3 COL21A1 SQSTM1 SDF4 CD74 HACD4 UCP2 CD69 ING5 ALDH9A1 FCGR3A PYGB SORT1 C3 ST8SIA6 IL1B ATP6V1C1 C6 DDB1 HEXB OCIAD2 FCHO2 GAA USP54 FANCE PREX1 TRPS1 PLEK CTSE RIN2 BRD4 DEPP1 CD2AP LAP3 CALHM6 MYO1D RNF13 RGS3 PARVG CLIC2 PSMB8 ADAMTS14 CAPN2 MEGF10 SLC20A1 PAMR1 ACAD11 PTK2B CCDC152 OPTN ERBB3 TM7SF3 TKT RNF115 MAFF IL4R ABI3BP EMP1 RAP2C FOXO3 NQO1 NADK SEC14L1 IDH1 PARP3 NFE2L1 SNRNP70 DUSP3 PPL TMPO CEBPD STING1 RACK1 GFAP GPM6B ABI3 TJP2 ADH1B ESYT1 TNFRSF11B CDKN2B NDRG1 CYBRD1 GRAMD1C HIBCH MAN1A1 MR1 PSTPIP1 KDSR ANXA3 ADCY4 GNS ARHGAP30 FEZ2 ALOX5AP CSK CYB561 NXT2 CD247 ATP1B3 RRAS IGFBP6 S100A8 KRT18 ATP10D DDX39B RPS6KA1 IRF7 PMP22 AGA MOCOS VAT1 TRIM38 DIP2B CD68 FUBP3 PRDX6 GGNBP2 CHSY1 HSF4 RRAGC IQGAP1 STK3 PBLD RAB27A MED12 TMEM158 DPYD EFCAB14 MT1E WDR6 SGSM2 MCM7 SNX33 LBP CD200 ANGPT2 ENC1 ERBIN GADD45A C3AR1 RIN3 FNBP1 CYP1B1 SLC25A28 PLTP PCNT ACSS1 SORD RHOG CSF1R RGCC ADIPOR2 CLK1 MAOA ATP6V1D PDE7A ZMIZ1 NOD1 INPP5D NFAM1 TNS3 B2M ALDH6A1 AHCYL1 MYD88 MGMT ASAH1 MAN2B1 MT1F CDO1 PEA15 MAPKAPK3 FZD7 CKB PRTFDC1 TCIRG1 S100A6 CYFIP1 RELA MTHFD2 DNAJC9 PARVA IFIT3 TLR3 C7 SH3BGRL2 SBDS MORF4L2 MKRN1 HTRA4 BMP6 UNC93B1 TMED5 FES NFX1 SUSD6 RAB3GAP2 DPYSL2 IL33 SUN2 MKNK1 SVIP MT3 ZEB2 PLEKHM2 COTL1 KLF11 SMG6 LOXL3 BAG3 TMEM43 RHOB TMED3 CLEC2B KANK1 CSF1 VSIR SGPL1 KIAA0513 ARL11 FCGRT PGM5 GLB1 HAPLN2 TMEM176B LONP2 PRPF3 ITPRIPL2 MVP LRRN4CL CD164 PLEKHF1 TSC22D4 PFKP TBKBP1 EPC2 CYTH4 OTUD7B CD83 SRARP CLDN5 TBXAS1 DOCK8 MXI1 TSC22D1 TREX1 ANTXR2 RNF213 TMEM100 PTGES3 DSP PDGFC CKAP5 RAB32 ITGAM SBF2 SEMA4A NT5E
Column: aging-13-202648-s004.xlsx-Over_All-Table_S3_-_Genes_significantly_overexpressed_with_age_across_all_tissues
Caption: Complete lists of all significant genes for all the analyses can be found in **Supplementary Tables 3**

Genes (782): TNFRSF1A RPS6 NAGLU LGALS3 SIGIRR MS4A6A PCSK6 PLSCR4 SLC11A1 SLCO2B1 NBPF11 ZNF395 SERPING1 AMPD3 CMTM6 FYB1 HSPB1 CTSS ABCA1 EIF4EBP3 ZDHHC1 HMGN5 ADGRG2 MBTPS1 CREBRF CAST CD163 HAUS1 DPP7 STXBP3 MT2A CNTLN ITPRIPL2 CP ALOX5AP CASP1 CHI3L1 KLHL4 CDH19 GIMAP5 TMEM176B RNASE4 GPNMB ITGB8 CD14 TNFRSF11B C3 BHLHE41 ETNPPL SORBS1 GABARAPL1 CHST6 WASF2 SH3TC1 MAP3K20 ANXA3 BLNK S100A6 SLC48A1 IRF5 NFKBIA PRR5L LTB4R IP6K3 RIN2 AOX1 HSPA2 BBOX1 PYGM SLC66A3 HHATL MECP2 UAP1L1 CST7 SALL1 FAM228B CPNE3 SELENOM BTK ITGB5 VEGFB SCPEP1 ZNF423 CH25H EEF1D RENBP IFI16 FUCA2 GXYLT1 KCNJ16 LAPTM4A GLTP BIN2 RLBP1 SNX5 CTTN ADORA3 SPART ETFRF1 PLAAT3 HLA-E PTTG1IP TXNIP CPAMD8 S100A13 PARP4 CPM TMED5 ADIRF CLASRP CA14 ZNF443 STXBP6 RNASET2 S100A9 TENT5C PDPR PSD2 GATM DHTKD1 MAP7 FANCE HLA-B GIMAP6 NACC2 FUCA1 CIB1 TMEM278 PHYHD1 SLC6A6 GPR84 IRF8 SLC9A3 UBE2L6 CD53 PARP9 GRN RAP1B ATPAF1 CHRAC1 FKBP5 ADGRA3 PODXL MYO9B ADM ALDH6A1 GPLD1 TLR7 PNPLA7 FBXO8 RPL36 CNP MYRF STAT3 GNGT2 C3AR1 ALDH2 COPS9 PECAM1 SGPL1 LAP3 MAFF POGLUT3 ANXA2 PRELP TGFA MT1HL1 EVC MLLT6 PRTFDC1 PHLPP1 SRRM1 PPP1R16B AFF1 CRTAP QKI CHPT1 SGK3 SLC29A3 PADI2 KCNK6 QDPR PHKA1 DUSP3 FXYD5 DPY19L4 CBFB MEGF10 MAN2B1 S100A16 CIMAP3 MACF1 PPP2R3A ZNF24 ASXL1 S100A8 GALNT15 DST FLNC GEM PSMB9 RHPN2 ARHGDIB TANC1 FGFR3 LRRC1 FXYD1 LRRC58 KDSR RGS3 SRP14 ECH1 MERTK ASPA VCL EPHX1 EDIL3 SLC25A13 USP53 NCKAP1L HSPB8 S1PR3 GNG12 ZC3HAV1 NOP53 MT1G VIM MYH14 PACS2 ARL11 SLC2A5 HTRA1 DNM2 SIGLEC8 RFFL MGST1 WWTR1 DARS1 RGL3 HSD17B14 RHBDF2 CD82 AGA MYOF PKP4 NPC1 PLCD1 CTSE STING1 IFI30 DENND2B PRDX6 ZNF700 DNASE2 TEP1 S100A4 GPR34 UNC5B SPG11 WLS SLC39A12 ANKRD13A HSD3B7 LSS CSRP1 CEP350 CSTB PRSS23 SOX9 LAMP1 MAGT1 RELA ITGB2 HLA-DPA1 MAPKAPK3 RIDA CREG1 IL6ST TNK2 CD44 CD83 TYROBP CPT1A SORT1 PSMB8 ANXA1 RFTN2 RHBDL3 ACER2 TMEM176A MT1E PDK4 TIMP3 HYLS1 CD9 MTCL2 CTSB PCNT FKBP14 PLEK DBNDD2 RNF144B ANLN ACAA2 TRIM56 ABL1 TREM2 SDC4 DDIT4 ASS1 ATF1 SELENON VAMP3 CYBB GSDMB BNIP2 PFKFB3 DHRS3 GALC PHF11 PLAAT4 SPATA13 SP100 BMP7 WNK1 LEPROT B2M RPS6KA1 SAMD9L ARHGEF6 MAP3K11 CLDN10 GALNT6 ZNF621 FCN3 LAPTM4B CYBA PC PRXL2A FAM43A ZCCHC24 PLD4 TCN2 SUCLG2 NEK9 PREX1 TLR3 SLC14A1 CA3 GUSB TGFBR1 RNF141 RPS4X EPAS1 LIFR VSIR APOD CASP7 CLDN5 DENND4C LRIG1 HLA-C C1QC CYP20A1 FGD4 CBS RHOQ SVIP IL33 ANXA4 ERMN WAS S100A1 LGMN TGFBR2 MLC1 MICALL2 SLC44A2 RAB20 HLA-DRA HPR GPM6B LRCH3 SNCG AHNAK IL4R GSTP1 ZFYVE21 TRIP10 ADIPOR2 NFE2L2 FAM181B NDRG1 BCAS1 GNG5 DDRGK1 GLUL TGFB3 LRRFIP1 NEBL DCXR SERPINB6 RASGRP3 HEXB ALDH9A1 ADGRG1 TLR2 HCLS1 TST CLEC7A AK3 PON2 CD68 TMC6 RFTN1 IFITM2 HPS5 ARRDC2 CD74 LCP1 GRAMD1C RASSF4 FAM53B GRXCR1 SUN2 SLC39A1 ARPC1B CARHSP1 ADHFE1 YBX3 SMAD3 SLC46A3 C1orf162 TMEM63A STK3 ALOX12B YAP1 MAPK3 ACOX1 CD302 PILRA PLEKHF1 ITGAV MYO1F CYB5R2 BBX BMP6 GPD1 ANKRD20A1 PMP22 SREBF1 PLIN2 CCNG1 ABCC4 OTUD7B RBBP6 SAMD4A GJB1 ZNF765 CD37 CTSH MED12 C1R TMEM204 MCL1 RAPGEF3 UVSSA RNF135 SCARA3 SLC3A2 RICTOR FLNB FOXO4 TNFSF13 RHOU NECAP2 CLEC2B AGT LDLRAD3 KLC3 MAG RXRA EVA1C UPP1 KLK6 VWF HEBP2 SLC44A1 ELF1 STOX1 FTH1 SLFN11 SOCS3 ADD3 PLA1A CAV1 C4A PLEKHH1 BPIFB4 BBIP1 SLC30A7 TMT1A ASPG CSF1R STOM NBPF12 ALDH1L1 FBXL6 C9orf85 LGALS3BP RBM3 NUMA1 DAAM2 CYBRD1 ERBIN GIMAP7 WBP2 CXCL16 P2RY12 JHY TRIM22 PLCE1 S100A10 TDRD6 LPIN1 HLA-A TNRC6A LGI4 EVI2B PARP10 GNS BAZ2B FCER1G RNF13 TNPO1 ADGRE1 HVCN1 CDC14B PARP12 RNF213 MTUS1 HSF4 PSAT1 FAM107A NEK7 PLXNB3 MID1IP1 MAVS HAPLN2 SHC4 SH3BP2 SRARP PTGR2 ADSS1 TSPO MSN SLC15A3 PAN2 PLS1 PLPP3 TNFRSF6B SRRM2 OSMR DYNC1LI2 HK2 MYL12A IFI35 FAH GJB6 ACSBG1 USP54 SELENOP GLIS3 TMEM119 RPA1 CYP27A1 NPL CD63 C1QB CYB5R3 FCGR1A HBP1 C1QA MT1M TGFB1 ITIH3 RAI14 SOX10 SRSF5 FMNL2 MYNN LGALS1 S100B NTSR2 ATF7IP PTPRC CAPG SERPINB1 PEX12 BBS2 GCDH ARHGEF10 GPR137B USP40 RHOG TMED10 TPP1 STAT1 CD2AP IFIH1 TSC22D4 DBI F3 RHOC SWAP70 CLIC4 SCRG1 MTMR10 CTSZ ITPKB NT5C2 PTPN11 ITPRID2 PROS1 MSI2 PTPN6 TMEM123 APBB1IP LRP10 ENAH PHACTR4 NUBP2 STS TBL1X EFEMP1 LITAF KHNYN ZNF823 AQP4 PCBP4 FGFRL1 APOL3 IGF2R ASAH1 APOE HADHB ANXA5 PYGL CRYAB SAMD4B FERMT3 KLF15 BTG1 AIF1 ATP1B3 IFITM1 SORBS3 LAPTM5 RETSAT SQOR RRAS IRF7 ABHD4 PDLIM1 ST8SIA6 ANKRD28 CMBL SP110 HEY2 CSF3R CD81 LAMP2 MAP2K7 HIF1A EHD4 SMOC1 SLC2A1 RPL23A IRF9 STAC2 SRGN MYO6 ARHGEF26 HSD17B11 ITGA6 CD58 SSPN PAGR1 RPL34 HIBCH HSDL2 AGMO HLA-F PHF1 PDLIM4 WIPF1 RAP2C VAT1 KIF1C MXI1 MYBPC1 MAP3K3 CALCRL STAG2 CLIC5 MITF PNKD CCN2 FCGBP RASAL3 EPS8 PIM3 PLEC BNIP3L MTAP MZT2B PDLIM5 HIBADH IL13RA1 ALOX15B TGM2 UNC93B1 IL18 FLCN CFH ZHX2 PIP4K2A PBXIP1 ECSCR CTSO TAP1 LCAT NXT2 NIBAN2 FERMT2 KLHL6 PBLD CD109 SKAP2 PCDHB3 CEBPD PTGS1 TBXAS1 ID4 SMOX MOBP LY86 CTNNA1 ADH1B REPS1 SLC35A3 SNAP23 PELI2 SGK1 SYNGR2 CTBS NADK2 GJA1 CAPN2 SLC25A28 EFCAB14 AHCYL1 HEPH STAT6 TBC1D9B GFAP C1S INPP5D PTH1R ITPRIP MAOB RPS19 MT1F ANP32B RNF125 PLEKHB1 OAF PALLD NARF CNN3 IGSF11 CALD1
Column: aging-13-202648-s004.xlsx-Over_Brain-Table_S4_-_Genes_significantly_overexpressed_with_age_in_the_brain
Caption: Complete lists of all significant genes for all the analyses can be found in **Supplementary Tables 3**

Genes (164): ITGBL1 PLD1 VCF1 CP MAOA ZBTB4 PI16 S100A4 TSC22D1 MAN1A1 PGAM1 ATP6V1D ARF4 POSTN CDH22 BACE2 RPL3 SLC6A6 LTBP1 TGM2 VCAM1 MGST1 PDGFRA SFXN3 RAB3D MYRIP APOE ACER2 LBP RRBP1 INHBA GNAO1 MAOB TENT5A FN1 SDCBP NINJ1 OLFM1 NUDT16 TMEM100 JADE2 NAP1L5 LOXL3 C1R B2M DDX39A CSF1R SHFL PENK SYNPO2 P4HB C1QA CYGB PRKCQ TIMP2 MMP23B PLS3 ARHGAP1 PLPP1 LGALS3BP PRKAG2 NPPA SCRN1 TMEM50A AHNAK ANXA2 ANXA1 ARRB2 PCDHB14 DUSP3 BNIP3 SERINC3 PFKFB1 HMGCS2 PBXIP1 GASK1B PIR RAB11B CAPN2 VEGFD GPNMB DPT PMEPA1 TMEM119 EMILIN2 TMEM181 ME2 GRINA ANXA4 LRG1 XRN2 CGNL1 PLA2G2A PHLDA3 XPC IGFBP6 APP NQO1 ADGRA2 CD82 ALAS2 BEX3 NECAP2 DBP P2RX4 IER3 KLHL13 F2R BMP6 IGFBP5 LRP4 CCDC107 PRNP STXBP1 GRN SFRP2 TMED3 MYH7 DUSP6 CCND1 IL33 CYBB GYG1 MGP ANXA5 GOLM2 TGFB3 EFHD2 REXO2 SERPING1 CNP PAWR BGN OLFML2B SSU72 VAT1 OPTN EFEMP1 HACD4 DPYSL2 ANXA7 BAX MMRN1 GAS6 GFPT2 YWHAQ GNAI2 C1S SPNS2 CCDC181 LOXL1 CD163 COL14A1 IGF2R THBS4 RPL18A SCARB2 AKR1A1 SKAP2 FHL1 RPL4 XDH ZYX KLHL5
Column: aging-13-202648-s004.xlsx-Over_Heart-Table_S5_-_Genes_significantly_overexpressed_with_age_in_the_heart
Caption: Complete lists of all significant genes for all the analyses can be found in **Supplementary Tables 3**

Genes (433): SEC63 INTS4 DNAJC9 GLG1 NIPAL1 CYFIP1 SSBP3 SF3B2 FLRT3 MZT2B MOCOS WDR6 SELENOM KHDRBS1 CDK5RAP3 EFCAB7 ADAM10 DNAJC1 REV1 SPTY2D1 CDKN2B CDO1 FAM174B PRNP HPGD FNIP1 ABLIM1 PA2G4 TCEAL7 C1R PICALM RPS27L LMTK2 FOXO3 EIF5B COL20A1 C14orf39 RBSN TGFBR3 SLIT2 ERBB3 GDI2 ERBIN LOXL4 SOX9 EOGT ACSS1 ADIPOQ MT1F ZFP36L1 UAP1L1 ID4 CA3 MT1X EFEMP1 FUCA1 NFX1 MYCBP2 CBX7 JPH1 ZNF274 KCTD7 SMC5 SFRP1 FST MT1H HNRNPA1 SQSTM1 MYOC PLIN2 PSIP1 MKLN1 ELL2 NFE2L2 FOXO1 NNMT RBFOX1 MGST1 CCN5 PLA2G7 UBE2G2 GRHL1 CFDP1 LRCH3 ACTR3B DMD TENT5A FLRT2 USP11 GPNMB RNF145 MDC1 CNKSR1 PXDC1 MPHOSPH10 CAT TNNT2 SESTD1 NUP85 NAP1L2 NUP98 NABP1 CD14 IL33 TMT1A DHX33 USP6 THYN1 ADI1 PEX13 TRMT5 GTF2H5 MTURN PSMA8 RPL22 TCEAL1 PDGFC LPP ZNF611 GARRE1 ADH1B GADD45A NT5C2 LAMP1 COL21A1 PPP2CA KRT8 ANXA11 HMGXB4 CDC42EP3 FAM13A CCN1 GPAM OSBPL9 ALDH2 NOL9 MVP XPO4 ING5 MICU2 HMGN2 OSBPL8 BEX2 EDIL3 RPL36AL CACNG1 MYH3 GRAMD4 SUMO2 MYOM2 PTPN14 RRP1B DACT2 BRD8 HPS4 RADX TMEM176B C12orf75 TMEM245 MED6 BNIP3L CYB5R3 SYNPO2 TNFRSF10B PXDNL FMNL2 CDKL2 ARFGAP2 F13A1 MRC1 ITM2B AVPI1 PSMD4 LMO7 TXLNB ANXA7 ADAMTS5 TRMT112 MT1E SORBS1 MT4 ALPK3 MYH8 FUBP1 JAK2 IP6K3 RASA3 CPXM2 ITPRID2 SLC43A2 JCHAIN HNRNPM SMC3 LBP ZNF451 INTS6 MYL4 TSC22D1 PAM CRY2 DNTTIP1 HOOK1 DAZAP1 TMEM158 CBLB PXK CCL11 CERT1 CLEC2B CELF2 PPL PRKAA2 PBX1 ZNF367 USP1 CTSS ATP8B1 TMEM260 ASAH1 SYNRG DSE TPRG1L SEC16A CTXN3 INSR ADM ACTC1 MIB1 RSAD2 RBM17 PPIA CEBPA PKIG SRP9 HMGB2 UNC13C FGGY ARHGAP36 TP63 ASNS PCDH9 C1S CMA1 AHNAK HPRT1 NOP58 CYLD ANXA4 ARF6 SLTM ITSN2 CDKN1A HNRNPC SERPINE1 KLF5 EDA2R DCUN1D3 SPIRE1 CLIP1 PSD2 TGOLN2 ZC2HC1A DERL1 FRG1 TPR ZNF462 ANP32B TMEM237 CPNE2 RAB21 ETS2 CLK4 ABCG1 TMTC1 EPB41L3 LUC7L3 PDLIM3 EPC2 PSMB1 GDA RNASE4 SLC60A1 SPTLC1 PCOLCE2 METTL14 MYOM1 PLPP6 RAB11FIP3 HTATIP2 MT2A GLOD4 ANTXR2 SNX7 GGNBP2 RRAD RIPOR2 USO1 B2M PLEKHA1 SAT1 RGS7BP VIM VEGFD ASMTL IPO5 RBM5 AMPD3 CRIM1 KIAA1217 DDB1 CIRBP POLR2A CCAR1 GCNT2 HNRNPH3 HMGN1 HNRNPD MTMR4 PLAG1 PM20D2 PLEKHB1 DDX24 TUBB6 AKR7A2 CEBPB LRP1B IRS2 PLPP1 CCNDBP1 SMAD4 SAA1 OCIAD2 EFNA5 PER2 EIF3A HNRNPLL FEZ2 PCDHGA8 ABCA5 LONP2 GBP2 ZNF573 RRAS DDX27 RABL2B PPIL4 MPHOSPH8 RPS6KA5 U2SURP HDAC4 GMFB SBDS ARPP21 HSPB1 PLA1A MKRN1 CPSF7 RBM3 IMMP2L MAFK FANCE PIGA TSPOAP1 SH3PXD2A SART3 DDX42 EEF1A1 CHRNA1 CHMP2A AATF VIRMA GZF1 ABLIM2 PDE7A BCLAF1 HTATSF1 RFX7 DACT1 SLC25A28 DHX9 MYO1C RPL3 TPPP3 CSTB PTPRC TYROBP RNF115 MAP7 SFXN1 EHD4 CHCHD7 LGALS3 BICD1 INPP5F YAP1 PGM5 CST6 MAP3K7CL FBLN5 PKP2 USP54 KCNQ4 IER5 CYTH1 AOX1 GREB1L APOD WLS C4orf33 CYP4X1 ACTG1 CLTA TRNAU1AP RRAGC USP37 OTUD7A SKAP2 TEX10 C3 ATP1B4 TENT4A TP53INP1 ESYT2 MT1HL1 KLF13 KARS1 NUDT21 NOX4 CEBPZ PWWP3B VIT RGCC MYL12A
Column: aging-13-202648-s004.xlsx-Over_Muscle-Table_S6_-_Genes_significantly_overexpressed_with_age_in_muscle
Caption: Complete lists of all significant genes for all the analyses can be found in **Supplementary Tables 3**

Paper: PMC7906136 (part 1 of 2)
